Paper: PMC9462509
Source: Rummagene, which extracts columns of genes from supplementary tables. Genes are given as human symbols even where the study used another organism, and not in the table's order.

Column: jciinsight-7-159762-s284.xlsx-Table_S3-Table_S3_RNA-seq_analysis_of_lipid_associated_metabolic_genes_in_palm_versus_trunk_skin
Caption: Supplemental table 3
Genes (83): ACSBG1 HSD17B4 CERS4 FADS2 ACSL3 UGCG SMPD1 ACACB ACER1 SLC27A6 ACSL1 SLC27A2 SGMS1 HSD17B2 SPTLC3 CERS6 ACSL4 CERS1 HSD17B11 SLC27A4 ELOVL3 ACSL6 GBA1 CBR3 CERS3 HSD17B13 HSD17B8 CERS5 ELOVL6 SLC27A3 FASN FADS1 HSD17B7 ACER3 CERS2 TECRL ACSF2 ELOVL1 HSD17B6 HSD17B10 SMPD3 HSD17B14 GBA2 SGPP2 ELOVL2 SMPD4 HSD17B12 SLC27A1 MECR SMPD2 ACACA FADS3 ELOVL4 SCD KDSR CBR1 ELOVL5 ACSBG2 HSD17B3 OLAH SGPP1 ACSF3 CBR4 ACER2 SPTLC1 DEGS2 SPTLC2 MCAT PPT1 FA2H ELOVL7 PPT2 HMGCR ASAH1 ACSL5 SDR9C7 HSD17B1 CERK OXSM SLC27A5 DEGS1 TECR SPHK1
